Gene lists read by software from the paper's tables and supplementary files (Rummagene). Names were converted to human gene symbols, whatever the organism studied; row order is not kept.

Genes (6): AKR1B10, ALDH1A1, DCTN2, MDH2, PLS3, TKTL1
Column: MEC-35-e70257.nxml-TABLE_1-Chicken_ortholog_gene_symbol

Genes (431): AADAC, ABCA13, ACAD9, ACO1, ACO2, ACR, ACTB, ACTG1, ADD3, ADH1A, AFDN, AFG3L2, AGR2, ALB, ALDH1A1, ALDH2, ALDH3B1, ALDOC, ANKRD12, ANKS6, ANXA5, APCDD1L, APOA1, APOA4, APOH, AQP5, ARF1, ARFIP1, ARHGDIA, ARPC4, ASTL, ATP12A, ATP13A3, ATP5F1A, ATP5F1B, ATP5F1E, ATP5ME, ATP5MF, ATP5PB, ATP5PD, ATP5PF, ATP5PO, BAG3, BAIAP2, BLMH, BST1, BTF3L4, BUB1B, CAB39, CALM1, CAPZA2, CASP2, CAST, CBLIF, CBR1, CCDC102B, CCN2, CD9, CDH1, CELA1, CELA3B, CEND1, CFD, CGN, CGNL1, CHIA, CHST11, CISD1, CKB, CKMT2, CLCA1, CLIC4, CLTC, CLUH, CMTM8, CNDP2, COG6, COPA, COPB1, COPE, COX4I1, COX5A, COX5B, COX6A1, COX7A2, COXFA4, CPB1, CPNE1, CREBRF, CRYBG1, CS, CSNK1A1, CTBS, CTNNA1, CTNNB1, CTNND1, CTRC, CTRL, CTSA, CTSD, CUZD1, CYB5A, DBNL, DCTN2, DCTN3, DDX3X, DDX5, DHDH, DLAT, DLD, DLST, DNAH8, DNAJC3, DNALI1, DSG2, DSP, DSTN, DUOX2, DYNC1H1, E2F7, EEA1, EEF1A1, EEF2, EFHD1, EHD3, EHD4, EIF4A2, EIF4G3, EIF5, EMB, ENO1, ENPEP, EPCAM, EPS8L2, EVPL, EZR, F11R, FABP3, FAM3C, FDPS, FGG, FKBP1A, FLNB, FOXM1, FSTL4, FTH1, FURIN, GABRA5, GALNT12, GAPDH, GBA1, GC, GCLC, GFM2, GGT1, GK, GLG1, GLTP, GLUD1, GNAI3, GNB4, GNE, GOLGA2, GOT1, GOT2, GPD2, GPI, GPX1, GPX3, GRIK4, GSN, GSTO1, H2AZ2, H3-3A, HADHA, HADHB, HBB, HK3, HNRNPA2B1, HNRNPA3, HNRNPK, HNRNPU, HOMER2, HOPX, HPX, HSP90AA1, HSP90B1, HSPA13, HSPA2, HSPA5, HSPA8, HSPA9, HSPD1, HSPE1, HTRA1, IDH1, IL1RAP, IL4I1, IMMT, IPO5, IQCB1, IQGAP1, JCHAIN, JUP, KIF5B, KLC4, KRT1, KRT15, KRT19, KRT20, KRT222, KRT23, KRT80, KTN1, LDHB, LGALS1, LGALS3, LLGL1, LMNA, LMNB2, LMO7, LSS, LTF, MAP1A, MAPRE1, MARCKS, MAST4, MDH2, MED12, MEP1A, MFGE8, MGST1, MGST3, MIX23, MON2, MPC2, MRE11, MSLN, MSN, MT-CO2, MYH11, MYH9, MYO1C, NAALAD2, NACA, NAP1L1, NDUFA13, NDUFA5, NDUFA6, NDUFB10, NDUFB3, NDUFB4, NDUFB7, NDUFB9, NDUFS1, NDUFS3, NDUFV2, NHERF2, NIBAN2, NME2, NMRAL1, NPEPPS, NT5C1B, NUCB2, NUMA1, OASL, ODAD2, OGDHL, P4HB, PABPC1, PACSIN3, PAM, PCBP2, PDCD6IP, PDE1A, PDHA1, PDHB, PDIA3, PDLIM1, PEBP1, PEBP4, PGAM1, PGD, PGK1, PHB1, PHB2, PKM, PKP1, PKP2, PKP3, PLCZ1, PLEC, PLEKHA6, PLOD1, PLS3, POF1B, POLA1, PPIA, PPIC, PPL, PPM1B, PRDX1, PRDX6, PRKCD, PRKDC, PRNP, PRSS56, PSAP, PSCA, PSMD1, PSMD14, PTGDS, PUDP, QSOX1, RAB10, RAB11B, RAB1A, RAB27A, RAN, RGS10, RHOA, RIBC2, RPA1, RPL11, RPL12, RPL30, RPL6, RPL7A, RPL8, RPLP0, RPLP2, RPS10, RPS14, RPS16, RPS20, RPSA, RRBP1, RTN4, RTTN, S100A10, S100A11, S100A16, SAMHD1, SCAMP2, SCEL, SDF4, SEMA3C, SERPINB5, SERPINB8, SFN, SH3BP1, SH3GL1, SI, SLC16A1, SLC25A11, SLC25A3, SLC25A5, SLC25A6, SLC2A3, SMIM5, SPACA9, SPAG6, SPINK2, SPMIP6, SPP1, SPTAN1, SPTBN1, ST3GAL1, ST8SIA6, STMP1, STX7, TAGLN, TAGLN2, TALDO1, TEKT1, TEKT2, TEKT3, TEKT4, TEKT5, TGM4, TJP1, TKT, TMEM14C, TMPRSS2, TMPRSS4, TMUB1, TPD52, TPI1, TPM1, TPM2, TPM3, TPM4, TPPP3, TPR, TRIM2, TRIM29, TRPC7, TSC2, TSG101, TSN, TTR, TUBA1A, TUBB3, TUBB4B, TXN, UBA52, UBR1, UGDH, UMPS, UQCR10, UQCRB, UQCRC1, USO1, UXS1, VCL, VCP, VDAC1, VDAC2, VILL, VIM, VIT, VTN, XIRP1, XYLT1, YWHAB, YWHAE, YWHAG, YWHAQ, YWHAZ, ZFYVE27, ZNF532
Column: MEC-35-e70257-s002.xlsx-S2_FoamProteins_n_608-Gene_symbol

Genes (137): AADAC, ACTB, ACTG1, ALB, ALDH1A1, ALDH1A3, ALDH2, ALDH3B1, ALDOC, ANXA1, ANXA11, ANXA2, ANXA5, ANXA7, ANXA8L1, APOA1, APOA4, APOH, AQP5, ATP5F1A, ATP5F1B, BAIAP2, BST1, CAPZA2, CBLIF, CCN2, CELA3B, CLIC4, CLTC, CPA1, CTNNA1, CTNNB1, CTNND1, CTRC, CTRL, CTSD, DCTN2, DSP, DSTN, EEF1A1, EEF2, EHD4, EIF4A2, ENO1, EPS8L2, EVPL, EZR, FABP3, FLNB, FURIN, GABRA5, GAPDH, GGT1, GPI, GPX3, GSN, HPX, HSP90AA1, HSP90B1, HSPA2, HSPA5, HSPA8, HTRA1, IL1RAP, IL4I1, IQGAP1, JCHAIN, JUP, LDHB, LGALS3, LMNA, LMNB2, LMO7, LSS, LTF, MDH2, MEP1A, MFGE8, MGST1, MYH9, NUCB2, OASL, P4HB, PAM, PCBP2, PDCD6IP, PDLIM1, PEBP1, PEBP4, PGAM1, PGD, PKM, PKP1, PLS3, POF1B, PPIC, PPL, PRDX1, PRDX6, PSAP, PSCA, PTGDS, QSOX1, RAB11B, RPL30, RPSA, S100A10, S100A11, S100A16, SAMHD1, SEMA3C, SFN, SPP1, SPTAN1, SPTBN1, ST3GAL1, TAGLN2, TALDO1, TGM4, TKT, TMPRSS4, TPM1, TPM3, TPPP3, TRIM29, TUBA1A, TUBB4B, UBA52, UGDH, VCP, VDAC2, VILL, VTN, YWHAE, YWHAG, YWHAQ, YWHAZ
Column: MEC-35-e70257-s002.xlsx-S3_Exp1_T-testResults_n_196-Gene_Symbol

Genes (152): AADAC, ACTB, ACTG1, ACTN1, AKR1B10, ALB, ALDH1A1, ALDH1A3, ALDH2, ALDH3B1, ALDOB, ANXA1, ANXA11, ANXA2, ANXA5, ANXA7, ANXA8L1, APOA1, APOA4, APOH, AQP5, ATP5F1B, BAIAP2, BST1, CAPZA2, CCN2, CELA2A, CELA3B, CLIC4, CLTC, CPA1, CPA5, CRNN, CTNNA1, CTNNB1, CTNND1, CTRC, CTRL, CTSD, CUZD1, CYP3A5, DCTN2, DSP, DSTN, EEF1A1, EEF2, EHD4, EIF4A2, ENO1, EPS8L2, EVPL, EZR, FLNB, FURIN, GABRA5, GAPDH, GPI, GPIHBP1, GPX1, GPX3, GSN, HPX, HSP90AA1, HSP90B1, HSPA5, HSPA8, HTRA1, IGLL1, IL1RAP, IL4I1, IQGAP3, JCHAIN, JUP, LDHB, LGALS3, LMNA, LMNB2, LMO7, LOC102724197, LSS, LYG2, MDH2, MEP1A, MFGE8, MGST1, MMP7, MYH9, NUCB2, OASL, P4HB, PAM, PCBP2, PDCD6IP, PDLIM1, PEBP1, PEBP4, PGAM1, PGD, PIGR, PKLR, PKP1, PLS3, PNLIPRP1, PNP, POF1B, PPIA, PPIC, PPL, PRDX1, PRDX6, PSAP, PTGDS, QSOX1, RAB11B, REG1A, RPL30, RPS8, RPSA, S100A10, S100A11, S100A14, S100A16, S100A6, SAMHD1, SEMA3C, SFN, SPINK5, SPP1, SPTAN1, SPTBN1, ST3GAL1, TAGLN2, TALDO1, TF, TGM4, TKTL1, TMPRSS4, TPM1, TPPP3, TRIM29, TUBA1A, TUBB4B, UBA52, UGDH, UPK3BL1, VDAC2, VILL, VTN, YWHAE, YWHAG, YWHAQ, YWHAZ
Column: MEC-35-e70257-s002.xlsx-S3_Exp1_T-testResults_n_196-Ortholog_Gene_Symbol

Genes (78): ACTG1, ALB, ALDH1A1, ANXA1, ANXA2, ANXA8L1, APOA1, APOA4, ARF1, ATP5F1A, ATP5F1B, ATP5PB, COPE, COX4I1, DCTN2, DSP, EEF1A1, EFHD1, ENO1, EZR, FABP3, FTH1, FURIN, GAPDH, GGT1, GLTP, GOLGA2, GPI, GPX3, HSP90AA1, HSPA8, IL4I1, IMMT, IQGAP1, JUP, KTN1, LMNA, LMNB2, LTF, MDH2, MIX23, MSN, MYH9, NUCB2, P4HB, PDCD6IP, PGD, PGK1, PKM, PLEC, PLS3, PPL, PRDX1, PRDX6, PSAP, QSOX1, S100A11, SDF4, SERPINB5, SFN, SPTAN1, SPTBN1, ST8SIA6, TEKT2, TGM4, TKT, TPI1, TPM1, TPM2, TPM3, TSN, TUBB4B, TXN, UBA52, UGDH, VTN, YWHAE, YWHAZ
Column: MEC-35-e70257-s002.xlsx-S6_Exp2_T-testResults_n_103-Gene_Symbol

Genes (86): ACTG1, AKR1B10, ALB, ALDH1A1, ANXA1, ANXA2, ANXA8L1, APOA1, APOA4, ARF1, ATP5F1B, ATP5PB, COPE, COX4I1, CSTB, CUZD1, DCTN2, DSP, EEF1A1, EFHD1, ENO1, EZR, FTH1, FURIN, GAPDH, GLTP, GOLGA2, GPI, GPX3, HSP90AA1, HSPA8, IGLL1, IL4I1, IMMT, IQGAP3, JUP, KTN1, LMNA, LMNB2, LOC102724197, LYG2, MDH2, MMP7, MSN, MYH9, NUCB2, P4HB, PDCD6IP, PGD, PGK2, PIGR, PKLR, PLS3, PPL, PRDX1, PRDX6, PSAP, QSOX1, REG1A, S100A10, S100A11, S100A12, S100A14, SDF4, SERPINB5, SFN, SPINK5, SPTAN1, SPTBN1, ST8SIA6, TEKT2, TF, TGM4, TKTL1, TPI1, TPM1, TPM2, TSN, TUBA3E, TUBB4B, TXN, UBA52, UGDH, VTN, YWHAE, YWHAZ
Column: MEC-35-e70257-s002.xlsx-S6_Exp2_T-testResults_n_103-Ortholg_Gene_Symbol

Genes (14): ACTG1, ANXA1, ANXA2, APOA1, CUZD1, LYG2, MYH9, NUCB2, PIGR, PPL, REG1A, SPINK5, TF, TPM1
Column: MEC-35-e70257-s002.xlsx-S9_20MostAbundantProteins-Ortholog_Gene_Symbol

Genes (214): AADAC, ACTB, ACTG1, ACTN1, ACTN2, ACTN4, AKR1B10, ALB, ALDH1A1, ALDH1A3, ALDH2, ALDH3B1, ALDOA, ALDOB, ALDOC, ANXA1, ANXA11, ANXA2, ANXA5, ANXA7, ANXA8L1, APOA1, APOA4, APOH, AQP5, ARF1, ARF4, ARF5, ARF6, ARL11, ARL14, ARL4A, ARL4C, ATP5F1B, ATP5PB, BACE1, BACE2, BAIAP2, BST1, CAPZA2, CCN2, CELA2A, CELA3B, CLIC4, CLTC, COPE, COX4I1, CPA1, CPA5, CRNN, CSTA, CSTB, CTNNA1, CTNNB1, CTNND1, CTRC, CTRL, CTSD, CTSE, CUZD1, CYP3A5, DCTN2, DSP, DSTN, EEF1A1, EEF2, EFHD1, EHD4, EIF4A2, ENO1, EPS8L2, ERP44, EVPL, EZR, FABP3, FABP4, FABP5, FABP7, FABP9, FLNB, FTH1, FURIN, GABRA5, GAPDH, GLTP, GOLGA2, GPI, GPIHBP1, GPX1, GPX3, GSN, HPX, HSP90AA1, HSP90B1, HSPA5, HSPA8, HTRA1, IGLL1, IL18R1, IL18RAP, IL1RAP, IL1RAPL1, IL1RAPL2, IL4I1, IMMT, IQGAP3, JCHAIN, JUP, KTN1, LDHB, LGALS3, LMNB2, LMO7, LOC102724197, LSS, LYG2, MDH2, MEP1A, MFGE8, MGST1, MMP7, MSN, MYH9, NUCB2, OASL, P4HB, PAM, PCBP2, PDCD6IP, PDLIM1, PEBP1, PEBP4, PGA3, PGAM1, PGD, PGK2, PIGR, PKLR, PKP1, PLS3, PNLIPRP1, PNP, POF1B, PPIA, PPIC, PPL, PRDX1, PRDX6, PSAP, PTGDS, PTGES, QSOX1, RAB11B, REG1A, RPL30, RPS8, RPSA, S100A1, S100A10, S100A11, S100A12, S100A14, S100A16, S100A4, S100A6, S100B, S100Z, SAMHD1, SDF4, SEMA3C, SERPINB5, SFN, SIGIRR, SNTN, SPINK5, SPINK7, SPP1, SPTAN1, SPTBN1, SRPRB, ST3GAL1, ST8SIA6, TAGLN2, TALDO1, TCN2, TEKT2, TF, TGM4, TKTL1, TMPRSS4, TPI1, TPM1, TPM2, TPM3, TPPP3, TRIM29, TSN, TUBA1A, TUBA3E, TUBB4B, TXN, TXN2, UBA52, UGDH, UPK3BL1, VCP, VDAC2, VILL, VPREB3, VTN, YWHAE, YWHAG, YWHAQ, YWHAZ
Column: MEC-35-e70257-s002.xlsx-S10_ChickenOrthologs_n_449-Gene_Symbol

Genes (13): CELA2A, CELA3B, CPA1, CPA5, CTRL, CTSD, CTSE, HTRA1, MEP1A, MMP7, PGA3, PRSS2, TMPRSS4
Column: MEC-35-e70257-s002.xlsx-S15_Proteases-Gene_Symbol

Paper: PMC12853081
